Source: Rummagene, which extracts columns of genes from supplementary tables. Genes are given as human symbols even where the study used another organism, and not in the table's order.

Genes (755): GNAI1, KCNG4, RASAL2, GRID1, IL10RB, INCENP, LTBP1, MNX1, EHD2, AGAP1, CNST, LRRFIP1, HECA, ETNK1, FOXD2, ZZEF1, SYT12, DENND6B, NME4, PTPRU, ZFPM1, DUSP22, SSR1, EXOC3L4, C11orf42, IFNAR2, CLIP1, TBX19, SBK2, MYH9, SLC6A12, ANKRD13B, NOP14, HPSE2, PLEKHG4B, RGMA, NME7, TBC1D8, MTG1, UVRAG, FRMD1, CEMIP2, HNRNPL, BCKDHB, ALOX15, DTNBP1, NRCAM, CUX1, MAD1L1, CTRC, PRRC2B, ITIH1, RAB3A, CFAP20, HOMEZ, BCL2, CLPTM1L, PLPP7, SLC16A8, RCC2, PLCG2, CNTNAP2, ITGA10, GTF3C6, NECTIN1, CHLSN, AOPEP, C3, SNX33, PCNT, PRLR, SH3BP4, STRBP, MYADML2, LRRC4C, CCDC57, ACTC1, LPCAT1, RAB40C, SLC9A4, PTX4, TECPR2, FRMD6, KLB, PPARA, FARP2, HS6ST1, TMCO6, TBC1D24, TENT5C, TEX10, OPN4, KLHL33, CARD11, CLN8, BANP, TLL1, CXCL13, TRAPPC12, RGS7, ENTPD6, GAN, LCP2, PCSK6, DENND3, AGPAT5, CELA3B, RASEF, CCDC196, CCDC32, CA8, ZSCAN5A, TBC1D3G, MAN1B1, USP34, DUS1L, DHODH, SARDH, ADAMTS8, HPR, NEBL, ABCA4, KIF13B, SLC22A2, TNFRSF13B, UBE3C, KDM5A, PRKAG3, ANKRD12, SPAG9, SLC5A6, DOCK1, PRPSAP1, NAT2, SUPT5H, SNX30, CDH6, STON2, UTP14C, PHOSPHO1, IRS2, FPR3, GPR26, PAQR9, C14orf180, HMOX1, C7, UHRF1, LY6H, HSD17B3, EIF3B, KMT5B, SH3PXD2A, MAPKAPK2, IQSEC1, PARD3B, FZD8, ERO1B, GCG, LMNB2, CLDN18, ANKS1A, ZDHHC20, AIG1, RHOBTB2, NPC2, TRAPPC9, FAT1, FGF20, AMFR, RYBP, AP1G1, CNTNAP5, ASAP1, XKR8, CLDN1, ZC3H3, LPIN1, DHX9, OSBPL10, TSPEAR, ADPRHL1, MAP3K11, SLC13A5, CYBA, GNB1, PLXND1, DAZAP1, ADCY9, DIP2C, ITGB5, PACRG, MYH14, ZNF319, LARP4B, LYSET, NR1H4, SLC37A1, ZEB2, KLHDC4, CASZ1, NFIA, TNP1, GNAS, ECE2, CEP41, PDLIM7, B3GALT5, MBTPS1, GATC, CCZ1B, KCNIP1, MED13, GNA12, CD247, MCUR1, LEFTY1, RAD51D, LRP1, PLPPR1, ATP9B, CYP7B1, RCC1, WRAP73, IDNK, RASA3, MACROH2A1, WDR25, SLC30A5, EXOSC10, PTPN1, ZNF710, LTBP2, MYT1L, PRICKLE2, SDK2, SLC38A10, MAMDC2, MRGPRX1, JAK1, PEPD, LRP5, MYO10, ANO7, C16orf95, WFDC3, YARS1, AOC3, ARHGAP10, GLB1, HMGN1, CCDC13, LMBRD1, CCDC170, DEAF1, NCOR2, BMP8B, KLF10, CEP85L, SLA, CYP26B1, APBB1IP, BUB1, CFAP92, FDX1, SAP130, MYH10, HSPA12B, BCO1, TUBGCP2, TARBP1, CDKL4, MAB21L3, KLHL30, ZNF727, RAD51, LCN1, LRSAM1, ZSCAN25, CHST12, BAIAP2L2, PSMD6, TMTC4, TERB2, MGRN1, MTA1, AQP12A, TULP4, CPT1A, KRTAP5-11, TSEN15, TEAD1, DNAH17, PGC, TAC1, DOCK6, FNDC1, NMUR1, MAPKAP1, DAD1, KCNN3, PSMC4, THOP1, ADCY3, ACSL3, MBP, MTMR10, ARHGEF18, RPRD1B, TRAM2, GNG7, SPAG1, TCERG1L, PTPN4, EXOC2, NPTX1, MAPK1, MIP, CACNA1C, DACT2, ALAS1, WDR72, ACYP2, SLC16A14, PRDM16, TMPRSS11F, ABCG5, HSPBAP1, MYOF, IFT140, HELZ, PLXNA2, UBE2O, TRAF2, UTY, CA5A, CTBP2, MRI1, PPIL2, COL23A1, MTRES1, USP12, ACSF3, AMOTL1, EIPR1, BAHCC1, KAZN, HMGB1, ARFIP2, MYDGF, MTA3, UBE2J2, EBF1, BAMBI, NUP133, TMC5, GXYLT2, MEX3B, TSN, GATA3, CD3D, CEL, ZNRF1, MTMR7, UVSSA, BCAR1, GDF10, MSX1, IGF2R, CDCP2, ELAC2, CD226, PXDN, SYN3, YBX3, RFC2, INPP5D, OSGIN1, C1QL1, GCAT, RPTOR, TAF1B, TBCD, SYNE3, ZFHX3, AMER3, TLCD3A, HDGF, MYPN, GAK, ZFP36L2, NIBAN1, HMGA1, AADACL4, KRT78, KRT13, COA8, FAM20C, CD2, UBAC2, HEXD, MACROD1, SFTPB, AUTS2, LIG1, EDN2, PHF3, CRYL1, SH3BP1, KIF3C, CCNJL, PALLD, SLITRK6, UROS, RASSF3, CREBBP, ATP11A, DLGAP1, TBL1XR1, PTPN9, MCM9, STX8, UNC5A, XPNPEP1, USP6NL, GRK6, CTAGE1, RGS12, SIPA1L3, CDH1, GGACT, EBF3, SERGEF, BTN3A3, KLHL40, DYSF, SLC25A33, GUK1, TFCP2L1, BHLHA15, CAPS2, ARHGEF4, RITA1, RFX3, CCR1, TMEM88, TBC1D14, SLC2A13, TCP11, MEPCE, ADGRA3, MS4A15, FGD4, UBE2Q1, NDFIP1, BBX, ASB13, DOT1L, ANK1, KCTD17, SPMIP3, ANKDD1A, MROH1, ARRB1, KCNK9, ZNF219, IQCE, THBS2, SH3TC1, PRKCH, DLST, ZNF148, EDN1, SHANK2, TEP1, JADE2, APPL2, ZDHHC14, WDR70, HARS1, ZNF365, PDGFA, USP8, SH2D6, ATOH7, SLC39A11, PDGFB, CD55, CYTH3, TCP10L, GTF3C5, CACNG1, CHD2, INPP5A, C10orf71, TNRC18, RSPH6A, CFAP61, ASCC1, SLC9A9, MAST2, PHLPP1, APOBEC3C, E4F1, MARCKSL1, EIF3A, TUBGCP3, PNOC, DRD5, DNAJC7, KLHL12, FBXW10, CEP170, HMBOX1, NBPF14, MESD, ZBTB18, CHCHD3, PEAK1, PKNOX1, STARD13, NMNAT2, CCDC6, CD83, SORD, GPHN, MRC2, ACTRT2, GRAMD2B, AFG2B, WDR20, ARMC3, ARHGEF7, SLC45A4, NUP210, MVK, APOC2, SST, UMODL1, SFSWAP, MYPOP, KLHL29, NBAS, PITPNM2, CPSF4, INPP4A, COX5A, ZFHX2, LONP1, SF3B1, RAMP1, NYX, KCNMA1, SMCO4, BARHL2, CTSE, ARHGAP15, MARCKS, SIRAL2, CEP120, BCAS3, EHMT1, SLC37A3, CLPS, COL13A1, SUGCT, NRXN2, FLNB, TSGA10, STRADA, MUC17, DCPS, RPIA, CD3E, SLC9A3, ANKLE2, PWP1, DOP1A, KLF6, TBC1D16, CD300A, CNKSR3, PRKCSH, GPR15LG, NMRAL1, TENT4B, FCRL1, RNF213, QPCT, LMTK2, FBXL7, EPHA2, SMYD4, VTCN1, RET, ZCCHC14, SRY, DYNC1LI2, GRK5, PHF10, ESYT2, ATF7IP, GTF2I, OLFM2, SNX29, MAGI3, UBN2, PLPP3, AMER2, ABCC12, CLDN10, INPP5B, ALG11, CAV2, SORBS2, MAP3K7CL, RAB11FIP4, SEPTIN8, VHL, EFNA2, ZNF816, PAPOLG, GTF2A1, SERPINC1, CDK13, NFAM1, KIF16B, FOSL2, RPL10L, TIAM2, SLC7A9, ZNF787, PRRC1, GRAMD1B, TRIM9, EGFL7, MOK, CLMB, UNC45A, GHRH, CRACD, PTPRN2, ECRG4, CLASRP, DNAJC28, SCARB1, NEDD1, KCNF1, IGF2BP3, RBM43, GNG3, KCNJ12, IPO11, DHRS2, KNSTRN, BLTP3A, LCT, KDM2B, CCSAP, MC4R, TARS3, CDYL, VDAC1, CLDN15, FGF6, CRADD, CREB3L1, MRPL22, POU6F1, PHOX2B, ZNF267, E2F3, CDCA4, DYNC1H1, PTPRT, JCAD, SALL3, GSE1, NCAPH2, FAM43A, CD81, HECTD4, GLI3, PNLDC1, ERI3, GARRE1, HTT, BIN1, TUBA8, PDZD2, PGGHG, PLD1, PRDX3, DGCR8, SEC61G, WWC1, CD3G, RUBCN, FUT9, NVL, MYH3, RIMBP2, PTPN20, TRPS1, TNFAIP8, ABAT, TLE1, GLI2, HMGCS1, DRC8, FBXL19, DENND6A, AMPH, LIPC, IRX1, MX2, NRXN1, USP25, GBE1, TNFRSF1B, OR13F1, DESI2, ANKS6, GSC, MCU, GGTLC1, FBXO15, PC, PADI1, PFKP, GALNT2, NTF3, LIMA1, TLE2, ITSN1, CIZ1, MTHFD1L, APOB, COG2, CYRIB, SCO1, HSD11B1L, MTMR11, ZFAND3, USP45, MUC5B, ITPR2, ADAM29, DGCR6, KIF13A, DNMT1, MSRB2, RIOK3, TMEM131, DOCK10
Column: 41586_2022_5580_MOESM4_ESM.xlsx-Table_S15-Unnamed_13
Caption: To portray genome-wide DNA methylation across a variety of cell types, we performed WGBS (**1**)  This file contains Supplementary Tables 1–17 (see main Supplementary Information PDF for legends)

Genes (713): TBC1D24, SLC25A47, MAN1B1, ACVR2A, CACNA1G, DUS1L, GMDS, CALD1, ZFR2, APOB, KLHDC4, ZFC3H1, KLF6, ERICH1, EXOC4, SNAI3, SHB, EHBP1, SST, ARHGEF18, CCDC57, ZFAND3, TUBGCP3, PHRF1, PDLIM7, GNB1, HPR, PPP1R36, ARHGAP12, DENND3, SLC13A5, KLHL29, TPM1, RNF216, IMPG2, CTSO, BLK, MRGPRX1, HSD11B1L, DTNBP1, FRMD1, UBE2J2, CLPP, HID1, KLHL40, EML3, CTBP2, LRRC37B, KLHL31, DRC11, TACC2, TGM1, BCO1, TM4SF18, ASB2, CLDN18, GALNS, KLHL30, BRF2, INMT, SMAD3, LCN1, ACTR3B, ECE2, B4GALT4, GCSH, CXCL13, CD55, TGFA, CCDC13, PAK6, HLA-DQB2, NDUFA13, CYRIB, UNC79, TMEM204, C1orf159, KCTD10, FGF20, KLF1, KIF1A, ATL1, LPIN1, CAMTA1, CLDN10, GON4L, LRRFIP1, CDH16, MYADML2, TRRAP, FUT9, COA8, SP2, RCC1, CAPS2, ASS1, GSE1, NDFIP1, PPM1N, PRSS23, SMTNL2, GPR146, CHLSN, TRIM9, EIF3A, INTS10, RIMS1, DEAF1, CD86, SLC38A10, SFMBT2, NRXN2, OTOR, LCT, NSD1, ZNF562, GRIK4, BIN1, TNS2, TLR10, RAB40C, PBX3, ANO7, CTSE, UTP14C, HMGN4, CD247, CRAMP1, WRAP73, RFTN1, TRIL, TEX22, IFT140, TBC1D2B, CA5A, ADAP1, FAT1, TRAM2, CDCA4, RPTOR, GPT2, MAB21L3, NRXN1, BCAR3, NXN, DLC1, RPA1, PELI2, CNKSR3, SPACA7, PLD1, ABR, SNAPC1, INS, PITPNM2, GNG3, PRR15L, LONP1, MAD1L1, TRMT44, PRKCZ, ERI3, APOC2, SUCNR1, BHLHA15, JMJD7, SH3PXD2A, ATP2A2, NCOA2, PPP1R3B, PRRC2B, SMCO4, COX4I1, MTG1, NPPA, GTF3C5, TNFRSF17, IDE, MYH3, MRI1, MICAL3, CFTR, CLDN23, ZNF827, S100A6, PC, FGF6, TBL1XR1, CHST11, CDKL3, SPTBN2, ZNF727, MSRA, RIPK1, ATXN7, COLQ, CEP170, CARD11, SEMA3D, PRLR, GTPBP4, ITGA10, TFAP4, ASAP1, SORL1, MPP7, SH2D5, TRAK1, TSHZ2, VHL, SLC5A6, MNX1, B3GNT7, CHST12, SLC35F4, PPP6R2, AQP12A, ZG16B, USP6NL, CREBBP, TSPEAR, ZNF710, ENDOV, TRAPPC12, DIP2C, SPRED2, KLHL33, AFAP1L2, FURIN, TUBGCP2, MTOR, DAD1, GATA3, CD3D, DOCK6, DOT1L, HDGF, CEBPE, ADI1, PLPP3, LYSET, DNMT3A, CEP76, CDH4, HIP1R, SLC9A4, EXOC2, SLC19A1, CD3G, PLEKHG4B, SYN3, CCL25, OR2K2, GRK6, AMPH, DNAH17, AMER3, BANK1, KIAA0825, CLYBL, ZC3H3, JCAD, UMODL1, ARHGAP45, KCNE2, DNA2, TDRD9, IGF2R, LRSAM1, LMTK2, NOP14, DACT2, PLXND1, UHRF1, UVSSA, MTMR11, RAG2, SPACA9, NCCRP1, TFEB, HEXD, S100Z, ZNF816, FA2H, FRMD4A, RAPGEF4, RCAN1, CCZ1B, IQSEC1, CPA4, KIF13B, SAPCD2, DCUN1D2, ANKLE2, FCRLA, MEOX1, DHRS2, SSR1, APBB1IP, DNHD1, PUS1, METTL16, FEN1, PSMC4, LARP4B, AIFM2, IRX1, CRISPLD2, MSI2, PLPBP, SORBS2, TCIRG1, ACTRT2, FIS1, SEC61G, TNFRSF19, COL4A2, TRIM29, MYH10, MACF1, KRTAP5-11, SLC4A8, FGFRL1, BAMBI, IGF2BP3, LEFTY1, SALL3, BOLA3, CRACD, SRSF4, MAPKAPK2, SURF4, ZNF865, AOC3, TBC1D16, PTX4, KRTAP27-1, ACACB, ZNF319, ARHGEF28, MEPCE, FN1, SOST, SBK2, TECPR1, VPS13D, BAHCC1, TCF7L2, ASB1, LYZL2, CD300A, LPCAT1, NUP133, INS-IGF2, LY6H, ACTBL2, SRARP, TRAPPC9, CA8, PSMG4, AKIRIN1, F2, GCAT, PLEKHG1, OPN4, ENOX1, PGC, CD3E, ANK1, FAAH, SYT12, NPHP4, TENT5C, LPAR3, SH2D6, NMNAT2, LIMS2, MBP, PSMD6, LRRC45, TCF3, WWP2, C14orf180, PAPOLG, OCA2, KCNJ12, CLCN3, CACNG1, IGFBP1, GRAMD2B, FAM178B, CABCOCO1, MED13, ZFPM1, PFKP, CSNK2A1, ZNF92, XRCC3, NPTX1, SH3BP1, LHPP, PAQR9, PPARG, FHL3, AMOTL1, EVA1A, CHFR, ZNF627, SLC26A3, RAB3A, EP400, CNR1, THOP1, ANKRD13B, RUFY4, SPPL3, ACTC1, C1S, PRKCA, PARD3B, KIAA1614, TOX, TOLLIP, CDCP2, KIAA1586, ABCG5, BTBD7, MUC5B, LRMDA, PTBP2, COMTD1, RASA3, FOXK2, EXOC3L4, SFTPB, SLIT2, MEAK7, SPIRE2, MYO1B, DCLRE1A, NTPCR, HECTD4, TTC29, SASH1, TOP1MT, E4F1, ZNF608, GNA12, SNX9, ADCY3, ELN, TIMD4, HES4, ACACA, SYNJ2, SLC45A4, USP42, CRAT, ATP10A, TNP1, RNF208, KNDC1, GPHN, CD180, HSD17B3, NFATC1, PRXL2B, POU3F1, SLC4A4, RIMBP2, UBE3C, TEC, MYPN, ACVRL1, CCDC17, P2RY14, ALAS1, FOXD2, CEP15, IQCE, BCAR1, YTHDC2, IGF1R, GAK, C9orf72, COL23A1, GAL3ST2, NTM, NKX6-2, COL6A3, BANP, GNG7, MLPH, P2RX3, ERRFI1, DAZAP1, TCP11, INTU, SLC37A1, MUC17, HS6ST1, EHD2, KCNG4, NSMCE2, MEX3B, ZFYVE28, MCPH1, LRPAP1, DPEP1, ATP11A, TRAF2, STOX2, JAM3, MAGI3, NLRP3, AOPEP, PLD5, TMEM88, ATP9B, MYH9, BNIP3L, INF2, TARBP1, DCUN1D4, CLDN8, TAFA5, ARHGEF10L, ATG7, AMFR, DPP9, SLC16A8, ZNF423, XKR8, HDAC4, PRICKLE2, ZNF282, TBX19, BMP2, BAIAP2L2, OSBPL5, FRRS1L, FMNL3, PDGFA, MOB2, PCNT, COL9A1, RORA, SNX29, ARRDC5, ARRDC4, RPL10L, MSRB2, ZNF219, EGFL7, SH3BP4, DDX31, FNDC1, HMBOX1, ASB13, TXNRD2, BEAN1, GOT2, ZCCHC14, CEACAM5, EFNA2, GBE1, QTGAL, RUNX2, CEP41, MAN2B1, PHC3, EIPR1, CFAP92, ZBTB38, DNAJC28, CRADD, PNLDC1, BCAS3, SLC22A2, CCSAP, QSOX2, ROR2, ZNF697, PDIA6, NMUR1, CCR4, TNRC18, TAF1B, RASGRP3, GCG, DUSP3, KCNQ1, DNAJA4, SEL1L, POLR3E, EBF3, RFC2, TRPV1, ZZEF1, LRRC4, EIF3H, RSPH6A, DHODH, FLNC, RAB38, TAFA4, CDKL4, MTRES1, CASZ1, AIFM3, ANKS1A, AGAP1, NUDT1, ANO8, STEAP3, GOLGA2, EFCAB5, DTX2, TMEM86B, WDR20, SPIRE1, ARFIP2, ADPRHL1, FBXL19, INPP5A, SNX30, PODXL, TBC1D14, GLI2, CAPZB, ZSCAN25, JARID2, TOR1AIP2, PWP1, RGS12, KCTD11, PACRG, TCERG1L, ARHGEF4, AOAH, CLASRP, YBX3, PGAP2, TBCD, PCBP3, FBXL7, HK1, ZHX2, EID3, CD160, CACNA1H, EPHA2, CPT1A, CHRNA3, KIF1B, TANC1, ATP7A, EHMT1, CTBP1, ATG4C, DNAJC7, PTPRN2, PRDM16, POLR1A, MAPK1, EDRF1, THBS2, VEGFA, GUCA2B, GRAMD1B, BMPER, RFX2, ATP6V1H, HMGA1, XCR1, CLDN15, MAPRE3, ADAM29, C11orf42, CAPN3, AQP8, TLCD3A, NDST4, ABCA4, GALNT9, MPRIP, PCSK6, SLC9A3, MYT1L, PLCD3, GDI2, AUTS2, SYNE3, DISC1, TRNP1, ADGRA1, NDUFA10, FCRL1, C1QL3, LNPEP, BDH1, TMCO6, ACSF3, GTF2A1, LMF1, VMA22, ATP5PD, AXIN1, ITIH1, SERGEF, PRKAG3, IRS2, WWC1
Column: 41586_2022_5580_MOESM4_ESM.xlsx-Table_S16-Unnamed_13
Caption: To portray genome-wide DNA methylation across a variety of cell types, we performed WGBS (**1**)  This file contains Supplementary Tables 1–17 (see main Supplementary Information PDF for legends)

Genes (732): CD86, SERPINC1, RNF208, PLD5, ZFAND3, CD3D, DNMT3A, MAP3K7CL, ARRDC5, MIX23, KRT13, SLC4A8, DUS1L, TAF1B, EHD2, RFC2, CPT1A, XRCC3, SFTPB, MASP2, MPP7, SLC22A2, LIMS2, BAMBI, AMER3, SH3BP1, ERI3, KLHL30, IGF1R, FURIN, PNLDC1, UROS, GPATCH4, CAPZB, PHRF1, WWP1, PRXL2B, CACNA1C, THBS2, FIS1, GAL3ST2, CCDC17, CDKL4, SPRED2, USP34, KCNE2, MX2, EFCAB5, EEIG1, DHODH, MYPN, MBP, FAM178B, ANKRD26, VEGFA, OPN4, NCOR2, PRF1, DCUN1D4, MSRB2, NAP1L4, ANO8, PELI2, MUC5B, E4F1, FAAH, CST3, TRAM2, CYBA, TAOK3, SOST, SLC9A4, TMEM204, ACACA, TEC, MYADML2, ZNF423, CTBP2, LRRC45, TLR10, MOK, MTG1, DIP2A, GMDS, FOXD2, PLPPR2, ABCA4, CFTR, CHLSN, CEP41, ARHGEF10L, NSMCE2, TSPEAR, TTC29, GCG, ENOX1, LMTK2, MACF1, LNPEP, ZNF319, BHLHA15, EP400, CMTM8, KCNG3, SLC38A10, ZSCAN25, DNAJA4, EIF2B3, IMPG2, ALAS1, CFAP61, ANK1, SPACA7, MIP, AFG2B, FNDC3A, USP6NL, ALDH3B1, RSPH6A, RAB2A, TCP11, COL18A1, ACVR2A, CDYL, ATP6V1H, FCRL1, NCEH1, ARHGEF18, M1AP, ITGA10, TACC2, RAPGEF4, HORMAD2, P2RX3, TOX, VPS13D, HLA-DQB2, TRAPPC9, GNA12, CNTN1, ANKLE2, EIF3H, SSR1, RFX3, CLIP1, MEPCE, ZHX2, FN1, DPP9, HK1, NRXN2, FBXW10, MICAL3, TEX22, PLAAT3, EPB41L4B, VMA22, COLQ, CD300A, TMEM86B, GRAMD2B, HSD17B3, NFATC2, BANP, PPP6R3, SLC19A1, GNG7, ACTBL2, TBC1D1, COL4A2, CRAMP1, KCTD17, ZNF219, ABR, BLK, KNDC1, DNHD1, MCPH1, DISC1, CARD11, CRISPLD2, MAP3K11, PDLIM7, PDGFA, GUK1, RUNX2, SLC30A5, UBE2J2, KLF6, INS-IGF2, BLTP1, ZNF92, CRACD, QTGAL, GRIK4, COA8, SH3BP4, ACACB, SFTPA1, LY6H, EIF3B, SAG, CCDC170, B4GALT4, CYRIB, SLC16A8, ZFP36L2, FRMD1, SP2, INF2, CDCA4, IGF2BP2, ZNF800, SH3TC1, GALNS, CNKSR3, NPTX1, INTS15, TUBGCP2, FBXL7, TMEM132E, KIAA1614, MYH9, ILRUN, NDUFA13, SFMBT2, SERGEF, AFF3, NTM, PLCD3, KRTAP27-1, ZNF710, TNRC18, PC, SH3PXD2A, METTL16, MAD1L1, RNF216, AIFM2, PDZD2, JCAD, MEOX1, VSNL1, DOT1L, MRGPRX1, PSMG4, PCBP3, PWP1, BMP2, PLEKHA2, IDE, KLHDC4, SORL1, SHH, OTOR, MTMR11, CLDN18, KCNQ1, ADGRD1, PSMC4, TECPR1, HMBOX1, NCAPH2, MAN1B1, AOPEP, MYH3, NPHP4, CD160, NCOA2, ANKS1A, CCL25, TARBP1, HTT, MYH10, TOLLIP, SLC16A9, ARMC9, TNP1, TFAP4, LHPP, CRAT, FAT1, KDM5A, CD55, FBXL19, CD3E, EIF3A, CRADD, DCUN1D2, CHST11, EBF3, TRAPPC12, JARID2, FOXK2, INTS10, WFDC3, TBC1D24, FHL3, PTK2, STEAP3, EXOC3L4, FRMD4A, IRX1, DRC11, LYSET, CLCN3, TBC1D16, C4A, SLIT2, ADCY3, EXOSC10, NEIL3, SEL1L, SMTNL2, BAHCC1, EIPR1, GBE1, PKD2, SECISBP2, HPGD, BDP1, ARRB1, ZCCHC14, ZNF627, F2, TRMT44, AMER2, BACE2, SLA, ATL1, TMEM88, PPP1R3B, CYTH1, SNX30, CHST12, EPB41, LRRFIP1, APOC2, CABCOCO1, ENDOV, TUBGCP3, QSOX2, TBCD, GNB1, GATA3, ZG16B, HIP1R, YY1AP1, SBK2, TRPV1, PNOC, CREB3L1, FGF20, TXNL4A, GUCA2B, KCTD11, A1BG, CPA4, ZZEF1, TRAF2, IRS2, IFT140, MOB2, MSI1, CELF3, PCNT, PLEKHG4B, LONP1, PCSK5, SEMA3D, QPCT, SLC5A6, PTBP2, ECE2, INPP5D, SPIRE2, BCO1, OSBPL5, RPRD1B, PDIA6, P2RY14, GCSH, NMUR1, RUFY4, SLC13A5, ACTR3B, AMFR, GALC, DCLRE1A, NTPCR, GCAT, CLPTM1L, RABL6, NSD1, SUCNR1, LRRC4, PRRC2B, RPTOR, WDR20, ASB2, SMCO4, CD3G, LRRC37B, ARHGAP45, TLE1, PIGQ, NRXN1, LPIN1, SPRY1, TRIM9, INTU, UHRF1, EML6, GRK2, CA5A, ACSF3, KLHL29, RBM43, TCF7L2, GCLC, SH2D6, DNAH17, TBX19, SASH1, BMPER, KIAA1586, GLI2, LRMDA, LRSAM1, HCN4, SMAD3, ARHGAP12, UVSSA, CACNA1G, MTOR, ROR2, CD6, SLC34A1, TDRD9, CCDC57, EDRF1, KIF5A, UBR4, LRPAP1, AOC3, SSTR2, DIP2C, NACC2, EXOC4, USP42, CDH16, ARFIP2, RNF215, MVK, TCF3, CTSE, OR2K2, KCTD10, HMGA1, LARP4B, TTC39A, KIAA0825, SF3B1, HDAC7, SLC9A3, NDFIP1, TNFRSF19, HMBS, PBX3, EDN2, RASGRP3, KCNG4, ADAM29, RAB40C, PLXND1, RIMS1, TOPBP1, NOP14, ATP10A, CEL, TNS2, C3, ZNF366, AMPH, MVD, BNIP3L, HPR, FADD, SYN3, AKNA, ABCG5, ARHGEF4, TBXAS1, TBC1D2B, CCSAP, CPSF4, MAGI3, CELA3A, ACTRT2, HSD11B1L, INPP5J, PRPSAP1, BDH1, SIK1, RGS12, TOR1AIP2, KLHL40, TVP23C-CDRT4, SLC4A4, DDX31, HECTD4, CNTNAP2, CAMTA1, TAFA5, ZNF697, MAPK1, NKX6-2, IL32, RPN2, TANC1, SYNJ2, MRI1, OCA2, MYO1A, DAZAP1, CD180, DOC2B, PLEKHG1, HDGF, SLC26A3, AMOTL1, NTF3, BHLHE41, ACVRL1, KIF13B, ELAC2, UTP14C, GPHN, MZB1, CTBP1, SPATC1, AIG1, TCIRG1, BAIAP2L2, MAPKAP1, ZC3H3, DNA2, SLC4A3, MTRES1, CLDN23, EPHA2, PARD3B, GSE1, CLDN15, CDH6, RAB3A, DENND3, TCEANC2, ASB13, AUTS2, BUB1, YARS1, ZFPM1, CACNA1H, PGC, EHBP1, MSRA, CLDN10, SLC35H1, ZNF282, MAPRE3, FA2H, COL23A1, ZFYVE28, FUT9, INPP5A, MTMR7, KLF7, CCL19, PACRG, FHAD1, TXNRD2, MUC17, SPACA9, ATP11A, ELN, GTF3C5, GPR146, IGF2R, PRKCZ, CEP170, LCP2, EVA1A, ZFR2, PRLR, CHD6, PTX4, BIN1, DNAJC16, SURF4, TRIM29, SYT12, HDAC4, NAV2, CD81, CSNK2A1, TUBA8, CAPS2, NXPE1, C1S, POLR1F, WDR81, CHFR, ARAP1, JAM3, HEXD, DOCK6, S100P, KCNJ12, GPT2, DOCK10, CAPN3, INPP5B, SALL3, SNAI3, IQCE, ZNF827, PLEKHA7, PRR15L, DACT2, WWC1, MYT1L, PPP1R36, MED13, STOX2, RAMP3, S100Z, UBE2Q1, TGM1, UMODL1, AQP8, AGAP1, ATP7A, PHC3, MLPH, UNC79, ATP9B, KLHL31, IQSEC1, TGFA, TLCD3A, GRK6, ITPRID2, SH2D5, EGFL7, ETNK1, BOD1, INS, ZNF763, DEAF1, CALD1, PRKAG3, DNAJC7, ATP2A2, DTX2, MIS18A, LMF1, FAM20C, MNX1, SPTBN2, KLHL33, PCSK6, ABCC5, KIF1A, CASZ1, C11orf42, UCP3, PAQR9, EXOC2, EID3, RASA3, LEFTY1, CDH4, BCAS3, LRP1, EFNA2, FGFRL1, FGF6, TCERG1L, C14orf180, TRIL, PGAP2, PAK6, RPH3AL, SAMD12, WWP2, GOT2, JMJD7, LRRN2, OPTN, AIFM3, POU3F1, ITIH1, PRDM16, CACNG1, PRKAG2, RCAN1, PTPRN2, ADAP1, NLRP3, SEC61G, PFKP, HS6ST1, MOSPD1, LPAR3, APOB, POLR3E, ADGRA1, BRF2, TMCO6, NPPA, ATG7, TSPAN17, CIZ1, CLCN2, FSTL1, ADI1, CLASRP, HMGN4, BCKDHB, ARHGEF28, RCC1
Column: 41586_2022_5580_MOESM4_ESM.xlsx-Table_S17-Unnamed_13
Caption: To portray genome-wide DNA methylation across a variety of cell types, we performed WGBS (**1**)  This file contains Supplementary Tables 1–17 (see main Supplementary Information PDF for legends)

Paper: PMC9811898 (part 2 of 2)
